Source: Rummagene, which extracts columns of genes from supplementary tables. Genes are given as human symbols even where the study used another organism, and not in the table's order.

Genes (10): IL7R, CD27, CD4, CCR7, CD8A, CD28, PDCD1, CD38, B3GAT1, FAS
Column: fimmu-13-821818.nxml--Panel_3
Caption: cells per FACS panel. In total 3 panels were stained per PBMC sample (see **Table 1**)  FACS panels used to characterize T and B cells in peripheral bloodMarkerCD19CD20IgDIgMCD24CD27CD86CD5CD38CD10CD21CCR7

Genes (9): CD38, CR2, MME, CD5, CCR7, CD86, CD24, CD27, CD19
Column: fimmu-13-821818.nxml--Unnamed_4

Paper: PMC8901184
